Paper: PMC9300873
Source: Rummagene, which extracts columns of genes from supplementary tables. Genes are given as human symbols even where the study used another organism, and not in the table's order.

Column: mmc2.xlsx-supp_table_1-Gene_Name
Caption: Data S1. Tables S1–S5
Genes (596): ROR2, ZMYND11, COL9A3, KDM6B, TBX5, GLI2, KIDINS220, CNOT1, NODAL, WNT4, TRIM8, PIGU, RAC1, DEAF1, FOXC1, RAC3, PAX8, ACVR1, USP7, MED13, NUS1, ZIC2, PUF60, HNF4A, SLC25A24, ARF1, NOG, NACC1, BCL11A, DSTYK, GRIN2D, TBX4, GRHL3, SPECC1L, TGFBR2, NDNF, KCNK4, NOVA2, KCNK3, TBX1, PBX1, SYT1, MMP13, VAMP2, P4HB, RAB14, FOXJ1, TSC1, CCND2, GJA1, CHD2, GJC2, WDR26, HDAC4, NOTCH2, EDAR, TBX3, SNRPB, GDF5, FBXO11, KCTD1, TWIST1, ADCY5, TSC2, GRIN1, KMT2B, ATP6V0A1, RARB, SOX5, KIF22, TUBB, ZBTB18, TNRC6B, CRYGD, KCNQ2, RAI1, AP2M1, CHAMP1, NSD1, TCF7L2, SHROOM3, H1-4, TUBB2A, COL4A3, CLTC, BRAF, SCAF4, RAD21, ASXL1, AGO1, FGFR2, HNRNPR, WDR37, BPTF, PAX6, SPTBN2, KCNQ3, GMNN, SMAD4, FGF10, PRRT2, CDK13, GCH1, SKI, STX1B, PITX1, SCN1B, TUBB3, DDX23, ZEB2, KDM1A, GABRA1, SHH, PHIP, MBD5, WDR11, EDNRB, POU3F3, HIVEP2, STXBP1, HNRNPH1, GLUD1, CUL3, KMT2C, HNRNPK, SPRED1, KDM3B, LHX4, TFAP2A, CDH2, HSF4, MYRF, CDK8, KCNJ11, GREB1L, PHACTR1, GRIN2A, TLK2, SYNCRIP, ZBTB20, GJA3, SIK1, RPS23, DLL4, MED13L, TGFB3, MYH9, ATP6V1B2, NAA15, FTL, FAM111A, EIF5A, RAF1, TCF12, NRXN1, NALCN, FBXW7, GNAI1, CAMK2B, TRPS1, CUX2, PAK1, KCNA2, MN1, TCOF1, ATAD3A, TAOK1, SMARCA4, HRAS, KIF1A, CAMK2A, KMT2A, NR4A2, CDON, DVL3, ACAN, PPP2R5D, FGF12, TRIO, HECW2, TRAF7, DSPP, NR2F2, KBTBD13, TUBB2B, PACS1, KIF11, RAB11B, DEPDC5, LEMD2, NFIX, ADAR, GFAP, ZMIZ1, ASH1L, IRF2BPL, IRF6, SLC25A4, TBX20, PRKD1, GATA2, YY1, TGIF1, SMARCA2, IHH, ALX4, CRYAA, ATP1A1, KLF1, GIGYF1, ACTG1, WT1, SHANK3, FOXF1, PPM1D, FGF14, VCP, HOXD13, MAST1, MSL2, CTNND2, ABCC9, CACNA1G, SATB1, IFITM5, TUBG1, MAP3K1, GATA4, SIN3A, SIM1, ZMYM2, PRPF8, TWIST2, SALL1, KCNQ5, CTNND1, BHLHA9, KCNJ8, GABRG2, RPS19, SMARCE1, LZTR1, ADNP, PPP1CB, SCN11A, LRP5, SMC3, CTNNB1, MAPK8IP3, PHF12, ZIC1, TSHR, SOX11, MTOR, PTCH1, GABRB3, ANKRD11, ZSWIM6, SCN8A, PHOX2B, AHDC1, IGF1R, MEIS2, ALDH18A1, MYCN, CHRNA4, NTRK2, OTX2, HESX1, ROBO4, KAT6B, CTCF, BNC2, NEDD4L, FOXG1, KCND3, WDFY3, ACTB, PDE10A, FLT4, SLC1A2, RBPJ, FBXW11, SMARCC2, ZFHX3, AFF3, NKX2-5, CRYBB1, H2AC6, NKX2-1, ZNF148, CSNK2A1, KCNH1, ELN, SCN1A, FOXC2, SETD1B, SNRPE, MAP2K1, PRKAR1A, NPM1, PPP2CA, GJA8, GNAS, SOX17, PPP1R12A, UBTF, KMT2E, PAX2, PCGF2, PITX2, ANKRD26, PHF21A, WASF1, RORA, SHANK1, DYRK1A, RERE, TCF20, MAP2K2, TFAP2B, PTPN11, PTDSS1, KIF5C, HOXA13, PTHLH, CHD8, SPAST, ZNF462, SHOC2, KAT6A, CRX, HNRNPU, GLI3, TGFB1, TBL1XR1, HPD, TPM2, COL10A1, CHD4, GDF6, WAC, SETD5, SF3B4, CRELD1, BMP2, TCF4, ODC1, EBF3, RNF13, BFSP2, FOXL2, COL2A1, FN1, MAF, PURA, ANKH, NFIA, NIPBL, SETD2, PSMC5, FBN2, KRT74, DNM1, ITPR1, SLC2A1, EEF1A2, WNT5A, PCBP2, PIK3R1, HCN1, ARID1B, TBR1, POLR1A, JAG1, TET3, NF1, SIX5, MITF, TUBA1A, RUNX2, COL9A2, ARCN1, POGZ, CRYBB2, PAX3, SRP54, GABBR2, GRIN2B, SALL4, ZNF750, SATB2, COL6A1, ASXL2, MAFB, SET, FOXP2, MAP3K7, CERT1, DNM1L, EDN1, SRSF1, MAB21L2, TBX18, TEK, COMP, HK1, ERF, CACNA1D, KCNJ6, KRAS, DVL1, FLNB, SIX1, NFIB, GLMN, CFC1, SOX4, PITX3, CACNA1C, TAB2, AUTS2, NSD2, SMARCB1, DPF2, HNRNPD, CNOT3, ASXL3, COL11A2, AP2S1, MIB1, KCNC3, DHX30, ZNF292, NR2F1, CIC, ABL1, EYA1, CHD1, GNB1, KMT5B, SUZ12, COL1A1, ARID2, TRIP12, STAG1, NRAS, KCNT1, EXT1, KCNB1, CHD3, PLCB4, RRAS2, POLR2A, DMPK, SMARCD1, DDX6, MSX1, CAMTA1, LEMD3, KCNN3, SNAP25, SCN3A, FOXP1, MEF2C, KCNC1, SPEN, RHOBTB2, LMX1B, ARID1A, EDNRA, ZFHX4, CRYGC, NBEA, FZD5, SOS1, SAMD9, KIF2A, SOX6, MYT1L, RRAS, KMT2D, HNF1B, AFF4, MYH3, SCN2A, SOX2, KDM5B, TINF2, SHANK2, BCL11B, SRCAP, MATN3, POLR1D, PPP2R1A, SRRM2, GNAO1, CRYBA4, THRA, SOX9, QRICH1, U2AF2, SETBP1, ATP1A2, BMP4, UPF1, KANSL1, EZH2, DYNC1H1, MNX1, NRXN2, EHMT1, TRPV4, GNAI3, EXT2, RPL11, H4C3, COL11A1, CTBP1, RIT1, EED, ATN1, SIX3, FGFR3, SPTAN1, DHDDS, SLC6A1, EFTUD2, CHD7, DLG4, TRRAP, BRSK2, PIK3R2, COG4, PPP3CA, COL9A1, CACNA1A, TGFBR1, GATAD2B, RAB11A, GABRB2, TMEM63A, NOTCH1, MACF1, DNMT3A, CSNK2B, MSX2, CACNA1E, PTH1R, GATA3, TP63, SMAD3, CHRNB2, PACS2, PIEZO2, PRR12, RPS26, EEF2, GRIA2, MECOM, CD96, GATA6, YWHAG, SOX10, FGF9, DPYSL5, PDGFRB, CCDC78, ARHGAP35, PAFAH1B1, GNB2, CBL, PDE4D, SCN4A, BRPF1, IFIH1, TUBB4A, CRYBA1, TRPM3, ARHGAP31, CREBBP, GUCY2C, PTEN, FGFR1, SYNGAP1, SPTBN1, SETD1A, FBN1, BRD4, SON, FOXE3, BICD2, PAX9, EP300, TRPV3, YAP1
